Source: Rummagene, which extracts columns of genes from supplementary tables. Genes are given as human symbols even where the study used another organism, and not in the table's order.

Genes (89): AARS1 AIFM1 ARHGEF10 ATL1 ATL3 ATP7A BICD2 BSCL2 CCT5 CTDP1 DCAF8 DCTN1 DHTKD1 DNAJB2 DNM2 DNMT1 DST DYNC1H1 EGR2 ELP1 FBLN5 FBXO38 FGD4 FIG4 GAN GDAP1 GJB1 GJB3 GNB4 HARS1 HINT1 HK1 HSPB1 HSPB3 HSPB8 IFRD1 IGHMBP2 INF2 KARS1 KIF1A KIF1B KIF5A LITAF LMNA LRSAM1 MED25 MFN2 MPV17 MPZ MTMR2 NDRG1 NEFL NGF NTRK1 PDK3 PLEKHG5 PMP22 POLG PRPS1 PRX RAB7A REEP1 RETREG1 SACS SBF1 SBF2 SCN10A SCN11A SCN9A SEPTIN9 SETX SH3TC2 SLC12A6 SLC5A7 SMAD3 SOX10 SPTLC1 SPTLC2 SURF1 TFG TRIM2 TRPV4 TTR TUBB3 UBQLN2 VAPB VCP WNK1 YARS1
Column: mmc1.docx-0-GENE
Caption: Supplementary data 1

Paper: PMC7424167
